Paper: PMC10546262
Gene lists read by software from the paper's tables and supplementary files (Rummagene). Names were converted to human gene symbols, whatever the organism studied; row order is not kept.

Column: PRP2-11-e01142-s001.xlsx-Sheet1-Gene_ID
Caption: were intergenic, 26% were in the coding region, and 41% were intron variants (Table **S2**)  Data S2  Click here for additional data file
Genes (40): DBH, DRD4, CHRNB2, CHRNA4, CHRNA3, UGT2B10, CHRNA5, DRD1, DRD2, ANKK1, CYP2C19, HTR2C, TPH1, DRD5, SLC22A2, OPRM1, HTR2A, MAP3K4, DDC, GABBR2, FMO3, TH, TTC12, CHRNA9, MAOB, HCRTR2, FMO2, NRXN1, HTR3B, SLC6A3, MAOA, UGT2B7, HTR3A, CHRNB4, FMO1, SLC6A4, CYP2A6, SLCO3A1, DRD3, CHRNB3
